Source: Rummagene, which extracts columns of genes from supplementary tables. Genes are given as human symbols even where the study used another organism, and not in the table's order.

Genes (626): TNFSF15, SCNN1A, BEST1, ZC3H12A, ENTR1, ABTB2, ST6GAL2, KCTD3, BCL2L11, SOX9, HPCAL1, RNF19A, USP12, IRAK2, ARRDC3, NEDD4, BIRC3, NAP1L4, TOP1, RCOR1, ADGRL1, MFHAS1, CD109, SINHCAF, TMEM11, ABCC4, FRMD3, LIF, HSPE1, EPHA2, FBXO30, ANPEP, SERPINB1, TBC1D8, ENTPD2, MALT1, NRG1, FAM47E, HES1, ENTPD6, BAG3, NR1D2, GADD45A, CHST11, ZBED5, KIF13B, ACTG1, PTGS2, TTC39C, STC1, SHC1, DKK1, ZSWIM6, DPY19L4, NAV3, BLOC1S4, C5orf24, SFN, NRIP1, CMKLR2, SNAI2, SOWAHC, SEC14L2, ALCAM, RPL39, HNRNPA2B1, CAMKK1, WNT7B, B3GNT5, MRNIP, LHFPL2, CKB, NNMT, IRS2, APOL2, EIF3E, RHOBTB2, RASSF4, SHROOM3, ATOH8, TRAM2, MYEOV, MORC4, NR5A2, PRKCD, EIF4E, ZFP36, KRT6A, VAV3, AADAC, HMGA2, CBX4, F2RL1, PROSER2, UBL3, SQSTM1, RTN4RL1, RREB1, MN1, MLXIP, EDN1, LITAF, CAVIN2, CIDEC, PLAU, PDK4, ETV5, NDRG1, EFHD2, ENC1, OSGIN2, TRAF7, KIAA0232, IL6ST, PGM2L1, PDE7B, CDKN1C, SLC26A2, MARCKS, ITPRIP, CNR1, IFFO2, CDK19, ARL4C, NR3C1, SMOX, ITPR3, ECT2, EEF2K, KRT86, PHLDA1, MAP3K14, PHF20, HJURP, CD99, MAP7D1, TGFA, POC1B-GALNT4, DCBLD1, EDN2, NBPF20, RND1, SELENOS, SEMA3A, BTG2, STARD13, KLF9, TMEM43, CLDN1, CXCL1, LRRC8C, IPMK, CDK5R2, EPB41L4B, SYBU, NBPF8, TMEM164, INSR, PPP1R14C, DDIT4, WWTR1, HIPK2, CORO2A, THEM4, DNAJB1, TUFT1, TNS2, PGK1, SMAD3, SOCS5, PEX11A, C1GALT1, FLRT2, PLEKHA6, CDKN1A, ID2, PYGB, JPH2, AREG, MAFK, CA9, LRRC8A, IL22RA1, TIPE3, NT5DC3, NBPF10, PER1, SNN, F11R, ARHGAP12, AHNAK, TUFM, NFAT5, CREB3L2, CILP, TLE3, BEX3, AKAP13, ITPRID2, GPR153, PRKAA2, EPN2, GRAMD4, SLC7A11, PRR15L, ZEB2, UNC5B, SYNPO, MAFG, SLC40A1, ZNF624, PPARGC1B, SLC45A4, SLC22A5, ARL4D, AXL, ANKRD1, LAMA3, FLVCR2, GLIS3, CPEB4, CLMN, TRIML2, CXCR5, AATF, ZBTB18, KLF10, BLOC1S3, MAP3K6, DYNC2I1, SIM2, GCNT2, SLC30A1, LRP6, INHBB, AKIRIN2, CYP24A1, ASF1A, CHST7, AVL9, MACIR, ATP2B1, KRT18, ELL2, PAWR, ID1, ITPKC, STK24, ATP13A3, PCGF5, ZBTB7B, AFAP1, TMEM184A, FOXO1, GAREM1, GALNT18, LIMD1, NFE2L2, TP63, NOTCH3, DOCK10, FAM53C, ULK2, STAMBPL1, ABHD2, PDLIM5, ELF1, FST, IER5L, GPRIN3, PPL, C6orf141, EHBP1, TTLL12, LRATD2, TAGLN2, ATP1A1, GABRE, EIF4G2, BCL9L, MT1X, NFKBIA, PDE4B, PACSIN2, PMEPA1, KLF6, CDR2L, SERPINE1, ANGPTL4, TRABD2B, TIPARP, KRT80, IFRD1, CCN4, TSPYL2, ATP1B1, GPRC5A, IFNGR1, PDE10A, ARRDC2, NEIL3, ATP5MC3, RBM24, ALPP, EDN3, PCSK5, IRS1, BHLHE40, EREG, PLPP3, LIFR, NCOA7, EHD4, RGS2, DRAM1, PBX1, LHX1, MT2A, ITGA5, ANXA2, SRC, FOXO3, DUSP1, PALM2AKAP2, NBPF12, AHNAK2, CHST3, ARHGAP29, PDXK, ABCC2, STK17A, NOVA2, ZIC2, PRRG4, DSP, EMP1, PRKX, AGBL5, CPEB2, FTH1, UGCG, RRAD, ZNF777, STAC2, ZFP36L2, NUAK2, COXFA4, AHR, PCED1B, STEAP1, TM4SF18, SPRED1, TSC22D3, CSRNP1, JAK1, FAM47E-STBD1, ERRFI1, IRX3, KLF7, ABCA1, MYBL1, MMP15, RSPO3, GCNT3, FLVCR1, DENND5B, HIP1R, OSMR, IER3, TGM2, ALPG, SRGN, IMPA2, ANKRD11, PLEKHG2, STK17B, SERTAD2, EPB41L4A, HECW1, CYP4F3, MAPKAPK2, ZXDB, USP31, KRT83, DGKH, PRKCE, ALX4, HHEX, SLC16A12, CRYZ, RBM20, FKBP5, RBMS2, NBEAL2, MCL1, PIM3, CXCL8, NBL1, C3, CNN2, CD38, MID1, NFIA, ARPC2, AKAP12, CCN2, THBD, PLEKHA7, AGFG2, ITGB4, KLHL4, CALD1, PLK2, KIF18A, IGFBP1, TFAP2A, UCK2, GLS, SERPINB9, GCLC, FNBP1L, PKP2, S1PR3, DUSP4, SLC19A2, IER2, SSNA1, TXNRD1, PRUNE1, MICAL2, LRRC8B, SNX8, PLOD2, MAP3K8, CEBPB, KCNG1, EIF3C, EIF2AK3, VCL, STOM, TBC1D16, PTGER4, DNAJC15, SRXN1, ARRB1, ST8SIA4, MAP2K2, ARF6, FOSL2, CDC42EP3, RAI14, RSPRY1, BAMBI, ACSL3, ACSS1, GCLM, COA7, ACSL1, TNS4, AJUBA, AQP3, RHOB, ZMIZ1, ZBTB5, LURAP1L, MARCHF4, RHPN2, PLXNA2, TCIM, MTSS2, NPTX1, TUT4, MXD3, PRAG1, SOX13, RPS11, TBX3, TRIP10, MOB3B, CEP70, TGIF1, JUNB, FOXA1, GALNT4, FSTL3, SPDL1, ZFHX3, P3H2, RPL27, ETNK2, PDLIM1, IWS1, CSNK1D, PTBP3, PFKP, BDKRB2, IBTK, RPS17, CEBPD, IL11, VEGFC, ELF3, MYO10, NUAK1, JUN, SGK1, RAB11FIP1, DCUN1D3, CCL2, TMEM245, NOL3, HOXA3, IRF2BP2, THRA, KBTBD11, RIPK2, EMP2, AMIGO2, ZNF281, CAV1, FGD4, ID4, SIK1, ABTB3, HMOX1, CEP20, IRAK3, DIO2, RAB20, NRCAM, FAM43A, ATN1, TANC2, PTPN14, SNAPC1, BAAT, IGFBP3, PPP2CB, NHS, RHOU, SGMS1, JAG1, MMP24, KRT8, PXN, MYOCD, JCAD, S100P, TP53I3, ACKR3, IGFBP4, KCNB1, PTPRJ, FAM222B, PTP4A1, MFSD2A, THBS1, BAIAP2, C3orf80, MLKL, UBE2Q1, HNF1B, TFCP2L1, ZFAND5, LONRF2, DENND3, SSH2, HEG1, C1orf116, IER5, DRD1, ADGRF4, RPL19, TGFB2, ATP10A, SLC39A14, ST3GAL1, UGDH, ST3GAL5, KRT7, GADD45B, F3, KLF4, UNKL, RPS19, HOXC13, VASP, SERTAD4, HPGD, HEXIM1, TNPO1, TLR6, MMD, STEAP2, SHB, NAV2, CSF1, TNFAIP2, CXCL5, TACC1, KCMF1, GRAMD1B, IL6R, TM4SF20, ALPK2, NIBAN2, TNS1, KIRREL1, SHISAL1, HSPB1, CHP1, PTGES, NOTCH2, HELZ2, CYP1B1, BICC1, ZDHHC18, NEURL1B, OTULINL, MRPS23, PLXND1, ESYT2, CXXC5, NFIB, ALOX5AP, TGFBR1
Column: 41598_2017_8754_MOESM6_ESM.xls-E_DEX_DE_Genes-List_of_significant_DEX_responsive_genes
Caption: occupied by GR in both the experimental contexts (C2) (Fig. 4b,c and Supplementary Table **6a–b**)  Supplementary Table 6

Genes (616): UNKL, DKK1, BIRC3, TM4SF18, ENC1, RHOB, TP53I3, CREB3L2, CALD1, ADGRF4, CIDEC, MRPS23, FLVCR1, NT5DC3, SLC30A1, ABHD2, CSNK1D, ANPEP, NRIP1, C5orf24, SCNN1A, STBD1, ZDHHC18, PIM3, GRAMD4, RBM20, ZBED5, ARPC2, ABTB2, ATP13A3, EIF4G2, TFAP2A, UNC5B, CXCL5, SQSTM1, TGIF1, ID4, ST8SIA4, OSMR, SNAI2, STARD13, AJUBA, AHNAK, DCBLD1, IER3, BEST1, PDXK, DUSP1, BAMBI, GCNT2, SNN, SYNPO, PTGER4, SLC19A2, THBD, ANXA2, PRR15L, HOXA3, VCL, STEAP1, POC1B-GALNT4, INHBB, KCMF1, IRAK3, JPH2, EPB41L4B, GPRC5A, ITGB4, PTGES, KRT6A, EIF3C, LIF, NOVA2, ELF3, GADD45A, CAVIN2, CDR2L, LIMD1, PTP4A1, FAM222B, IGFBP1, CILP, BCL9L, AGFG2, CYP4F3, LIFR, C1orf116, FSTL3, ERRFI1, BLOC1S3, BDKRB2, RTN4RL1, RPS17, LAMA3, GAREM1, SHROOM3, PCGF5, PRRG4, CDKN1A, ARRDC2, MALT1, BCL2L11, TCIM, DOCK10, TNFSF15, HHEX, RREB1, RBMS2, NUAK1, ARHGAP29, DRAM1, CXCL8, F11R, LRRC8C, SLC39A14, MXD3, FRMD3, ABCC4, ELL2, TLE3, CNR1, FOXO1, EFHD2, PHF20, AFAP1, BEX3, ATP1B1, LRRC8A, HIP1R, TNS2, SRXN1, SPDL1, ZSWIM6, NFIB, GLIS3, DIO2, KLF6, PDE4B, KCTD3, MFSD2A, PLXNA2, THBS1, AADAC, NOL3, CKB, RHPN2, RIPK2, PCSK5, RSPRY1, PMEPA1, HJURP, AHNAK2, MOB3B, CCL2, SEMA3A, KCNB1, NAP1L4, CCN4, TUT4, ESYT2, SOX13, PBX1, PLPP3, PYGB, SELENOS, ZNF624, FST, KIAA0232, LRATD2, ALPK2, DDIT4, IRF2BP2, F2RL1, MRNIP, ABTB3, GPR153, TMEM184A, ELF1, C3orf80, MICAL2, PRKCE, RHOU, GCLM, KIF13B, IGFBP4, INSR, CNN2, ALPG, CD38, GABRE, IRAK2, CXCR5, PTPN14, TXNRD1, RGS2, ST3GAL1, JUN, KLF7, RSPO3, ENTPD6, EPN2, KLHL4, ULK2, BAAT, PTGS2, TTC39C, IFNGR1, BICC1, CORO2A, PER1, MAP3K14, PALM2AKAP2, KLF10, PEX11A, EHBP1, DNAJB1, PROSER2, RPL27, WWTR1, TANC2, FKBP5, RBM24, DNAJC15, TGM2, RAI14, PAWR, SMAD3, CD109, GRAMD1B, TSPYL2, ENTR1, ATP5MC3, MAPKAPK2, PRKX, P3H2, KCNG1, MAP3K6, MAFG, B3GNT5, SLC16A12, PFKP, CXCL1, DCUN1D3, EMP2, IRX3, IMPA2, JAK1, KRT83, ZFP36L2, SERPINB1, FOSL2, LRP6, ASF1A, NFAT5, LITAF, NEIL3, SSH2, CYP1B1, CPEB2, TRIP10, TRAF7, KRT80, SGK1, IRS1, CEBPD, HELZ2, MAP2K2, SNAPC1, SIM2, ZBTB7B, IL22RA1, NHS, AQP3, ALPP, HES1, EMP1, ARL4C, S100P, MACIR, SLC26A2, STK24, DYNC2I1, LRRC8B, KBTBD11, HOXC13, TTLL12, IER5, LHFPL2, AREG, NPTX1, TUFT1, ITGA5, ARRDC3, EPHA2, NUAK2, ATP1A1, NOTCH2, TGFBR1, SLC40A1, MMD, SOCS5, CDK5R2, ZNF777, COXFA4, TGFB2, HPCAL1, MT2A, TLR6, PLEKHG2, AXL, SLC7A11, ATOH8, NAV3, HEXIM1, CPEB4, ACSS1, RHOBTB2, MAP3K8, TNS1, SFN, NR5A2, NFE2L2, AKAP12, HSPB1, ACTG1, ALX4, TMEM164, PDLIM1, ZFHX3, HIPK2, CDC42EP3, KRT86, TGFA, ZNF281, LONRF2, RND1, TIPARP, ACKR3, MFHAS1, NR1D2, UCK2, MMP24, SERPINE1, ADGRL1, RPL19, FTH1, CLDN1, DENND5B, BLOC1S4, PXN, EDN1, PRKCD, EREG, EDN2, IFRD1, TM4SF20, CBX4, FAM47E-STBD1, NDRG1, RPL39, TIPE3, CAV1, FOXA1, MN1, JUNB, EDN3, SPRED1, EIF3E, BHLHE40, STAMBPL1, S1PR3, NEURL1B, PPP2CB, VASP, IER5L, ST6GAL2, CHST7, SRGN, CEP70, SYBU, DUSP4, TP63, TAGLN2, GADD45B, SLC45A4, FOXO3, CEBPB, SSNA1, STK17B, MMP15, FGD4, IGFBP3, IER2, UGCG, ACSL1, KRT8, CYP24A1, UGDH, GCLC, DGKH, FNBP1L, LURAP1L, CSF1, DPY19L4, BTG2, NAV2, TBC1D8, RCOR1, PRKAA2, RRAD, NOTCH3, CHST3, PLEKHA6, SNX8, MLKL, OTULINL, C3, TMEM43, NIBAN2, C1GALT1, TNS4, TBC1D16, ITPR3, KLF4, USP12, ARF6, PDE7B, CAMKK1, KIF18A, ID2, BAG3, PLXND1, CXXC5, F3, SERPINB9, ZFAND5, CRYZ, DRD1, TRIML2, CLMN, HMOX1, GALNT4, PCED1B, SHB, SMOX, ID1, ZBTB5, KLF9, NNMT, USP31, APOL2, SHC1, ACSL3, ANKRD1, TSC22D3, AHR, PDK4, ALOX5AP, RAB11FIP1, SGMS1, PLEKHA7, SINHCAF, ZIC2, SLC22A5, ITPRID2, NR3C1, SEC14L2, ZBTB18, RPS11, EIF4E, NBEAL2, UBE2Q1, ZXDB, MTSS2, ABCC2, IL6ST, CEP20, MAFK, NRCAM, AVL9, IRS2, PPL, MYBL1, MT1X, TACC1, FLVCR2, CHST11, PDLIM5, ARL4D, ETV5, JCAD, ECT2, ENTPD2, KRT18, HPGD, ARHGAP12, VAV3, KRT7, ABCA1, CDK19, EPB41L4A, ZFP36, GCNT3, TRABD2B, MAP7D1, FLRT2, NFIA, PTPRJ, GALNT18, PLOD2, HSPE1, TNPO1, ANGPTL4, EEF2K, SOWAHC, SERTAD2, RNF19A, NBPF20, ATP2B1, ZEB2, TBX3, THRA, PKP2, FBXO30, ITPRIP, ITPKC, CCN2, PLK2, STC1, MLXIP, GLS, RASSF4, ANKRD11, MYO10, JAG1, EIF2AK3, UBL3, TOP1, MCL1, HNRNPA2B1, NEDD4, DENND3, IBTK, ST3GAL5, IFFO2, COA7, STAC2, ATP10A, IL11, RAB20, ZMIZ1, SOX9, JPT2, TMEM245, SERTAD4, PGK1, TNFAIP2, PACSIN2, FAM53C, MYEOV, AKIRIN2, NRG1, TRAM2, CA9, FAM43A, VEGFC, MID1, AMIGO2, BAIAP2, DSP, PLAU, PTBP3, HECW1, OSGIN2, CSRNP1, IL6R, RPS19, NFKBIA, SIK1, PPP1R14C, STEAP2, SHISAL1, CMKLR2, STK17A, PGM2L1, SRC, ARRB1, MYOCD, ATN1, ETNK2, PRUNE1, WNT7B, HEG1, IPMK, MARCHF4, PPARGC1B, AGBL5, NCOA7, ALCAM, IWS1, TMEM11, CHP1, AKAP13, PHLDA1, GPRIN3, STOM, MORC4, KIRREL1, C6orf141, HMGA2, TFCP2L1, CDKN1C, TUFM, THEM4, EHD4, ZC3H12A
Column: 41598_2017_8754_MOESM6_ESM.xls-E_DEX_DE_Genes-Unnamed_2
Caption: occupied by GR in both the experimental contexts (C2) (Fig. 4b,c and Supplementary Table **6a–b**)  Supplementary Table 6

Genes (457): PIM3, WNT7B, AGFG2, ID4, RBM20, UBL3, SPDL1, MAFK, TAGLN2, BHLHE40, TIPE3, SELENOS, DENND3, ARHGAP29, ATP1B1, COXFA4, RPS19, CIDEC, GCLC, AQP3, BIRC3, CHP1, HIPK2, GLIS3, ITGB4, JAG1, RRAD, IGFBP1, S100P, ABHD2, ERRFI1, NUAK2, TFAP2A, SSNA1, ETNK2, ANKRD11, HMOX1, MOB3B, NOTCH3, AKAP13, ACSS1, MYBL1, TTC39C, GALNT4, ZNF281, ACSL1, AXL, TMEM11, IER3, KCNG1, SLC30A1, DCBLD1, ADGRL1, CNN2, LRRC8A, RREB1, TBC1D16, VASP, MCL1, TSPYL2, TNFAIP2, TM4SF18, ALPP, TIPARP, CREB3L2, GLS, CDK19, AVL9, RHPN2, ANGPTL4, EMP1, PXN, ST6GAL2, TGM2, RPS11, PLAU, KRT18, EPN2, MMD, DRD1, OSGIN2, ANXA2, KIAA0232, THBS1, SNX8, EDN2, PRKX, PDE10A, MYOCD, GADD45B, ZSWIM6, NOVA2, TOP1, HELZ2, LIMD1, ALOX5AP, SERPINE1, PHF20, PTPRJ, THRA, RSPO3, TMEM43, PRAG1, SEC14L2, PLEKHG2, MT1X, TUFT1, PROSER2, NT5DC3, EDN3, CPEB4, EPHA2, ITPRIP, PLXND1, HEXIM1, PLEKHA7, AHNAK2, B3GNT5, ST3GAL5, ZNF624, F2RL1, SNN, UNC5B, CKB, DCUN1D3, ZMIZ1, ATP2B1, AKAP12, RASSF4, TGIF1, TACC1, GPRC5A, BAAT, PDK4, TMEM164, COA7, RAI14, CDK5R2, MORC4, CRYZ, ZBTB7B, UGCG, EEF2K, HES1, RNF19A, AHNAK, AADAC, CHST11, LURAP1L, BCL2L11, MN1, ELF3, C3, GPR153, SLC22A5, ABCC2, FLVCR1, CEBPD, PCGF5, GALNT18, ELL2, ID2, BLOC1S4, IRAK3, SRGN, MLXIP, DNAJB1, PTP4A1, NBPF8, TMEM245, CCN2, HOXA3, PCED1B, PTGES, SLC16A12, RHOBTB2, MAP3K6, HPCAL1, CA9, PAWR, PDE7B, ABCC4, NOTCH2, PRR15L, CYP24A1, TXNRD1, NRCAM, F3, STOM, MAP3K14, PACSIN2, RAB20, TNS1, LIF, LHFPL2, DUSP4, ARF6, DDIT4, DUSP1, ZNF777, GAREM1, SOCS5, NFIB, UCK2, NFKBIA, STARD13, EHD4, NR1D2, SHC1, ARHGAP12, EHBP1, PYGB, NEDD4, FKBP5, TNS2, SHROOM3, IER5, FSTL3, CSRNP1, ZFAND5, STC1, IGFBP4, PFKP, NR3C1, CD109, ABCA1, ZBTB5, PCSK5, NDRG1, ADGRF4, ABTB2, TP53I3, IL22RA1, AMIGO2, SLC39A14, SRC, NOL3, NBEAL2, CXCL8, ITPR3, UGDH, MAP2K2, ZEB2, IMPA2, KCNB1, MAPKAPK2, EFHD2, PPARGC1B, NIBAN2, MYO10, SFN, RSPRY1, PPP1R14C, RHOB, AKIRIN2, GRAMD1B, STK17B, ENTPD2, ELF1, USP31, IRAK2, P3H2, LRP6, MTSS2, IRS2, FLRT2, SCNN1A, BTG2, TLE3, SIM2, SMAD3, EMP2, F11R, VCL, NUAK1, ID1, TSC22D3, IER2, NR5A2, FAM222B, PPP2CB, RND1, CAV1, TFCP2L1, TGFBR1, KIF13B, CHST7, SYBU, WWTR1, MYEOV, MLKL, BAG3, ANKRD1, CEBPB, SIK1, TANC2, AHR, BLOC1S3, SERTAD2, PHLDA1, SERPINB9, FOXO3, SOX13, CDKN1A, ST3GAL1, CSF1, BCL9L, THBD, MMP15, DYNC2I1, IWS1, KCTD3, AREG, ZDHHC18, LAMA3, BDKRB2, JUNB, IL6R, PRKCD, CEP70, JCAD, BICC1, TNS4, SLC7A11, GCNT3, PLXNA2, LITAF, ZFP36, HNF1B, ZC3H12A, FTH1, PDXK, KLHL4, SLC26A2, FGD4, ZFP36L2, MAP7D1, SLC19A2, ZXDB, SOX9, NBPF10, ZFHX3, LIFR, PPL, GRAMD4, THEM4, KRT80, SMOX, STAC2, CLMN, PDLIM5, MRPS23, HSPB1, TM4SF20, PDLIM1, JAK1, ARRDC3, NNMT, PMEPA1, ITGA5, HIP1R, ABTB3, KRT6A, CHST3, SHB, MICAL2, BAIAP2, KRT7, PRKCE, TCIM, PLEKHA6, TRAF7, ARRDC2, KLF6, CYP4F3, HEG1, DENND5B, NBL1, OTULINL, CD38, TGFA, FOSL2, EIF2AK3, ALCAM, NFAT5, CORO2A, CEP20, FLVCR2, CDC42EP3, CAVIN2, KLF10, CAMKK1, TRAM2, EDN1, KLF7, SLC45A4, CBX4, PTPN14, IFFO2, TRIP10, KRT8, ATOH8, INHBB, MAP3K8, RAB11FIP1, DNAJC15, ATP1A1, LONRF2, HNRNPA2B1, RPL19, ENTR1, LHX1, PER1, HJURP, MT2A, ANPEP, STK24, NRIP1, DSP, KRT86, C1orf116, ARL4C, KCMF1, IL6ST, HMGA2, KLF4, EPB41L4B, GPRIN3, ESYT2, PTGS2, CSNK1D, TGFB2, KLF9, MMP24, TBX3, IPMK, IFNGR1, CDR2L, NPTX1, ACSL3, ARRB1, RCOR1, JPH2, ARL4D, ITPKC, HPGD, ULK2, CCN4, RGS2, RTN4RL1, IRS1, TNPO1, SQSTM1, CDKN1C, GADD45A, IRF2BP2, CPEB2
Column: 41598_2017_8754_MOESM6_ESM.xls-F_DE_Genes_associated_GRBSs-Unnamed_9
Caption: occupied by GR in both the experimental contexts (C2) (Fig. 4b,c and Supplementary Table **6a–b**)  Supplementary Table 6

Genes (451): RHOB, CDC42EP3, IER3, NUAK2, HEXIM1, BICC1, TACC1, AADAC, MOB3B, SRC, B3GNT5, EPHA2, LITAF, ST6GAL2, BAIAP2, MCL1, HIPK2, KRT7, CXCL8, ABCA1, PLXNA2, ARRDC3, MRPS23, PROSER2, TTC39C, CREB3L2, STOM, KCNG1, BDKRB2, BHLHE40, UBL3, TLE3, SIK1, RBM20, RHPN2, PPP2CB, GPRC5A, AVL9, NOTCH3, PLAU, ERRFI1, UNC5B, GPR153, AKIRIN2, NR1D2, HIP1R, RREB1, BTG2, ANPEP, MAP3K14, FLVCR1, RPS19, INHBB, TNFAIP2, ZFAND5, KLF4, NNMT, TOP1, MAP3K8, NOL3, PDE7B, AHNAK2, PRR15L, BLOC1S3, ADGRL1, IWS1, ANXA2, TRIP10, GCLC, PYGB, SHROOM3, TRAF7, AHNAK, NBEAL2, ABTB3, PPP1R14C, ZNF777, NRCAM, NBPF20, ST3GAL5, KCMF1, ENTR1, LIF, ITPRIP, DCBLD1, ULK2, CAVIN2, CBX4, F3, KRT86, RSPO3, GLS, CSNK1D, PLEKHA6, ADGRF4, CDR2L, MYO10, HELZ2, NDRG1, FSTL3, UCK2, ABCC2, CSF1, GPRIN3, PCGF5, ZDHHC18, MLKL, SLC16A12, THBS1, JPH2, CD109, SYBU, CRYZ, CKB, AKAP12, CHST3, HOXA3, MAFK, BAG3, AMIGO2, EDN2, TAGLN2, TMEM11, MT1X, ARF6, FGD4, FOXO3, EDN3, BLOC1S4, PXN, TM4SF18, RAI14, AGFG2, TGFBR1, UGCG, KLF9, GRAMD4, CSRNP1, TM4SF20, DENND3, CLMN, TMEM164, FKBP5, ITPR3, ARRB1, LHFPL2, SLC22A5, DUSP4, CCN4, F11R, AKAP13, RNF19A, SLC7A11, HES1, PDXK, SOCS5, KRT8, ZFP36, ITGB4, CPEB4, ACSL1, SOX9, TNPO1, IMPA2, THBD, PFKP, CEBPD, ANGPTL4, ZNF281, LURAP1L, JAG1, PRKCE, KCNB1, TFCP2L1, SELENOS, NEDD4, PPL, RASSF4, EHBP1, ANKRD11, TNS1, RND1, ID4, ESYT2, EPN2, ARL4D, PACSIN2, ARL4C, NOTCH2, AHR, RAB20, TP53I3, EMP2, SLC26A2, BAAT, PER1, SPDL1, NUAK1, DSP, VCL, SLC45A4, JPT2, LONRF2, PLEKHG2, MORC4, EEF2K, IER5, TMEM43, CAV1, TCIM, PTGS2, OSGIN2, MLXIP, SNN, COXFA4, ZNF624, KCTD3, CDKN1A, RPL19, PTPRJ, CYP4F3, CIDEC, LAMA3, FLVCR2, STAC2, OTULINL, SCNN1A, ST3GAL1, BIRC3, KIAA0232, PDLIM5, ALPP, EDN1, CAMKK1, TUFT1, FOSL2, TNS2, GADD45B, USP31, GALNT4, IGFBP1, SERPINB9, CDKN1C, SLC19A2, PTGES, F2RL1, HEG1, SMOX, ZFHX3, GALNT18, IFFO2, IER2, TXNRD1, NIBAN2, RAB11FIP1, P3H2, DCUN1D3, CHST11, PMEPA1, IFNGR1, STK24, AQP3, ELF1, TANC2, CA9, TGM2, C1orf116, DNAJB1, IGFBP4, SMAD3, TGFA, LRRC8A, MMP24, ID2, ACSL3, HJURP, CDK5R2, MMD, NOVA2, ATP1A1, ATOH8, MMP15, KRT18, MTSS2, IL6ST, TGIF1, SRGN, ABHD2, IRAK2, ZC3H12A, KIF13B, EPB41L4B, RCOR1, CEP20, MYEOV, EIF2AK3, DRD1, TGFB2, IL22RA1, TRAM2, GADD45A, DENND5B, IRS2, THRA, NFAT5, CPEB2, EFHD2, GAREM1, RPS11, KLF6, RRAD, MN1, MAP7D1, BCL9L, PHLDA1, NT5DC3, FAM222B, CORO2A, ZMIZ1, SOX13, SFN, FTH1, PCSK5, ATP2B1, PRKCD, IRS1, LIFR, FLRT2, PTPN14, AXL, ITGA5, NR5A2, VASP, SLC30A1, CD38, LIMD1, ETNK2, ID1, GCNT3, HPGD, C3, TSC22D3, TNS4, MAP2K2, TIPE3, HPCAL1, MAPKAPK2, DDIT4, CEBPB, HSPB1, IRAK3, PDK4, STARD13, ABCC4, IPMK, CHST7, WWTR1, MAP3K6, MT2A, HNRNPA2B1, DNAJC15, JAK1, RSPRY1, EHD4, CEP70, ANKRD1, ENTPD2, GRAMD1B, ABTB2, SEC14L2, ELF3, EMP1, PPARGC1B, TMEM245, STK17B, SHB, SHC1, ACSS1, RGS2, JCAD, TFAP2A, UGDH, IRF2BP2, KRT80, GLIS3, ZXDB, PHF20, ZBTB5, HMOX1, NFIB, CNN2, KLF7, KLF10, TIPARP, PAWR, SQSTM1, MYBL1, STC1, MYOCD, TBX3, SIM2, CYP24A1, RHOBTB2, LRP6, PRKX, CCN2, ARHGAP12, IL6R, PLEKHA7, PTP4A1, ZBTB7B, HMGA2, ALOX5AP, ATP1B1, NFKBIA, COA7, WNT7B, ELL2, KRT6A, TBC1D16, MICAL2, ITPKC, BCL2L11, NPTX1, PLXND1, CDK19, SLC39A14, SERPINE1, NRIP1, DYNC2I1, S100P, NR3C1, PIM3, RTN4RL1, THEM4, TSPYL2, ARHGAP29, CHP1, ALCAM, PDLIM1, PCED1B, KLHL4, ARRDC2, DUSP1, JUNB, ZFP36L2, SERTAD2, ZSWIM6, ZEB2, SSNA1, SNX8
Column: 41598_2017_8754_MOESM6_ESM.xls-F_DE_Genes_associated_GRBSs-Unnamed_11
Caption: occupied by GR in both the experimental contexts (C2) (Fig. 4b,c and Supplementary Table **6a–b**)  Supplementary Table 6

Genes (736): ZMIZ1, POU5F1B, FRAT2, ASCC1, RPL13, C1QTNF6, KMT2D, VASN, EIF2AK2, PARP9, NAT14, SLC12A1, IFTAP, SLC7A8, CPXM2, DNAJA1, NOS3, CEACAM5, SLC7A5, PARP10, TRIM34, CRAT, EVPLL, TADA3, SOX8, WDSUB1, TCEAL8, OAS3, TFPI, EFR3A, RINL, CA12, CLDN1, COMT, ST8SIA4, MYEOV, F2R, CTSD, IDH1, CISH, FEM1A, SCARA5, SLC7A6, ARHGAP33, ALDH3B1, PUS1, TRRAP, ISG15, ADTRP, MTUS1, KLF3, PCDH7, LMO1, TH, KLHL24, PARP12, CIMAP3, GABARAPL2, GPR78, CXADR, CCNP, CSPG4, SOX3, ZNF608, CDHR2, FBXO24, SLC28A1, RASL12, LUZP2, HMOX1, BCAT2, MX1, CUZD1, KLF15, CCR4, CELSR1, SUMO3, IL27RA, PCDHA10, N4BP2L1, CHMP5, AREG, ODAD3, LAD1, FBXW12, SPIN4, DCLK2, AGO4, WNT2B, FAM151B, SUFU, SULT2B1, BTN3A2, BHLHA15, TNK2, C1QL3, PLAAT4, PCDHGA8, AKTIP, VXN, MSS51, SMPDL3B, MT2A, THRSP, LYNX1, AIMP1, SLC1A2, TMPRSS4, AOC2, CHST8, UPK1A, ACOX2, EDNRA, FIBCD1, PRKCH, POM121, ATP8B3, PSRC1, CSRP1, DCDC2B, AASS, FNDC11, PHLDA2, NRBP1, ABCB1, ELK4, ANKRD63, ARK2C, SPART, TRIM41, SERINC2, SLC35A5, BAG3, ADGRG5, ADH7, NAB2, KDR, MZT2A, PAK4, APOL6, SPATA17, TMEM79, CEACAM1, CKMT1B, PLEKHA1, BSN, KLHL15, NOG, RPS6KA6, CPNE7, HDIP1, SLC52A3, RASGRP3, CHEK2, S100A6, RTP4, HBP1, OTP, EVX1, FBXO27, ALCAM, IGFBP4, OAS2, RBBP8NL, CERKL, VILL, KREMEN2, TFF1, RAB32, PCDHGA3, NMI, MIGA1, DDX60L, PIKFYVE, S100A16, NTSR1, LRRC23, PALM3, SP110, PLEKHA6, CDSN, RABEPK, DYNLT2, CST6, NLRC5, BMF, THBS4, IFITM1, CTSS, CHI3L2, POU3F2, L3MBTL3, DNAAF11, SPMAP2, ELFN2, PLXNB3, SLC9B1, CCNB3, CCDC68, CALHM2, ATP2B1, FMN1, PTK6, BHLHE41, MMP16, VDR, IL1R1, ACACB, RPS15, TBR1, PDGFB, MYORG, STC2, TRIM46, NOTCH1, CSTL1, IER3, GPNMB, CREB3L1, LGALS1, TFAP4, MPP2, FBXW10, SYT13, SUSD2, TPD52L1, PARP8, NCF2, UBE2NL, AKNAD1, SFN, RHOV, IAH1, ZDHHC11B, RTN4RL2, KCNK7, TMEM178A, RPL3L, GSTA1, SLX4IP, CDC42EP5, FST, GBP1, RUFY2, HLA-DRA, EIF5A, SAMD9, GIPR, YPEL2, FREY1, CORO2A, DDX60, SIGLEC15, TMEM270, ZNF219, ABCA12, GNS, SYNRG, SLC2A7, CALCR, ADARB2, TMPRSS3, PAX3, E2F1, DLX5, GPR68, PTGER3, COL24A1, CMPK2, ZNF625, ITGAM, AMIGO2, UMODL1, SPOCK1, KRT19, NPNT, TSHZ2, C2orf81, CAPN12, SERPINA5, ODAD2, PLA2G4C, ERN2, CYP4F3, MAGI1, NKX3-1, PLCXD2, ICAM5, DAAM2, ZDHHC22, XBP1, RNF180, THSD4, CAMTA2, ZNF569, SEC23A, HERC6, RITA1, IFI27, SLITRK4, ZBTB2, B2M, LIPE, C9orf43, TPPP3, CEACAM6, RSAD2, KLK14, SYP, FHIP2A, POM121C, PROCA1, ETV4, CHCHD10, PSMB9, CCR7, CALHM3, RPS3, ACE2, OPRK1, HPCA, STAT1, MYO1B, CRIP2, ZNF416, EHD2, IFIH1, HPS3, FSTL5, SYT7, LYG1, SLC4A10, ARHGAP22, VEZT, LRRC4B, ARHGEF38, FBN1, P2RX5, KCNG2, APOL1, ATP6V0D2, SPTBN2, HMGN2, SPMIP6, MYBL2, CFAP276, FSCB, PPIL6, BDH2, TMEM183A, C3orf49, WFDC13, LYN, NPC1L1, TERT, OTOGL, TVP23A, CYP4F22, DRP2, PCP4L1, DERL3, VGF, CD74, KIDINS220, TM6SF1, SLC22A5, SACK1B, FTCD, C8G, DCP2, TMA7, CELF3, FGFBP1, HLA-DPA1, THBD, CDC20, RAB18, EXOC2, TRIM21, CBLN4, ENO4, SEC62, BOK, TSPAN3, GAL3ST2, ZNRF3, SAT1, VAT1L, CCDC28A, ZCCHC2, TMEFF1, AFTPH, APBB1IP, RAB27B, CATSPERQ, AKIRIN1, PGR, LIMS1, PLSCR1, PLXNC1, SLC9A6, UHMK1, TRIM22, SH3TC1, HOXB13, ST6GALNAC4, C1S, SLC29A2, MATN4, DERL1, IFI44L, WDR19, MPRIP, SYT15, MLLT11, ERAP1, GPR139, CACNB4, TIAM1, RARRES2, RAB26, PHF5A, EIF4E, VLDLR, ANKRD2, ZNF292, MUC16, KIAA1210, SLC25A2, FOXF1, TADA2A, EEF1A2, A4GALT, FNIP1, PTPN23, RTN4, ALOXE3, EGR3, XAF1, CREBRF, ASCL2, CDC42EP2, MTMR6, FASN, IFITM10, DTX3L, SLC38A11, DTYMK, EXOC3L4, SERPINA4, KCNN4, RNF223, COL5A2, TCIM, IRF1, TEDC1, IFIT3, LIMS2, RCN1, ZBP1, ENTPD8, TGFBR1, ACAT1, SLC16A3, SERPINA3, PER3, POGLUT3, RAPGEF3, NEURL1, PCDHAC2, KCNN2, FOS, IFIT5, ARC, PDE7B, ATP8B4, BAHD1, TRANK1, MCRIP2, STC1, ARPC1B, CNGA4, SAPCD2, PARP14, KLK12, SPRY1, NDP, SLC6A14, SOAT1, KCTD5, SP100, HDAC3, FGF18, SWT1, SYT12, DOK7, BOLA2B, GALNT15, FAM171A1, CLIP4, UBA7, TSPAN31, ANKS1A, SLC34A1, CSAD, HS3ST6, DDR1, SAPCD1, TMPRSS13, CFAP221, ITIH1, STAB1, PEDS1, RPP25, MDGA1, CLPSL2, MTUS2, STMP1, LMNTD1, DHX33, DRAM1, CFAP206, CYP2S1, TAP1, ALDH3B2, TYRP1, PROC, LZTFL1, PCDHA13, EFS, GDPD1, CATSPER1, ATP6V1C1, TCP11L2, BTN3A3, AMBP, TDRD7, UBE2S, PDCD4, RNF19A, TMPRSS7, XKR9, LDHD, FAM110A, IL21R, TRO, RND3, CDH12, LY6H, SEPTIN1, CYP19A1, LCE1E, NRP1, IFIT1, SYT8, OAS1, LAMP3, ATOSB, ZNF573, BLNK, STMN3, GPSM3, GPR3, EMILIN2, RAPGEFL1, PSMB8, LONRF2, FNDC4, OPTN, KLF6, SLC44A1, STAR, STAT4, RNF144A, LRRFIP1, NOTCH3, SAMHD1, TOP2A, SLC37A2, HRH1, NOD2, YPEL1, ACTL8, VSTM2A, TCF3, ERP27, JAM2, GAL, C6orf141, COL9A2, CRYBG2, TNFRSF18, MUC5B, DPM2, SPON2, TEKT5, TIMP3, CHRNA3, DNAH2, PLEC, STRADB, ANKRD1, HSPG2, ETV7, PCDH9, UBE2L6, ABCG2, AGR2, ACSBG2, ZDHHC12, IFFO1, AGR3, CIART, UACA, C8orf48, RELB, EPS15, DOK6, SLC27A4, CMTM7, MAP6, PANX2, TEKTIP1, RAMP3, ADRA1B, ADCY1, ZDHHC7, BNIPL, EPS15L1, PCDHA11, C6orf163, NR1D2, SLC44A2, RARA, USP18, KCNF1, GRIK2, CLIC3, PLSCR4, SLC25A25, BCL2L14, SLC14A1, ABCA2, MSRB3, MZB1, PROM2, PLEKHB2, TBC1D10C, CTSO, DQX1, RIGI, HTRA4, AHNAK, CP, IFI35, SULF1, ESR1, KIF26A, F12, POLD4, NRP2, ANXA3, EIF2S1, TMEM65, YIPF5, BST2, EHD1, KLK6, KLHL4, TP53INP1, MYOF, IFI6, MRI1, OR8G5, BLVRB, SLC6A17, PCDHA2, SELE, USP25, TMEM192, TGFB2, LGALS3BP, MYLK3, MX2, EDN1, C5AR2, NPPC, TFF3, SEPTIN9, KCNC3, GRID1, SH3GL1, TNS1, NME1-NME2, TLR2, ACRV1, LBR, MUC2, LEF1, MYOZ1, PIF1, ID2, ENC1, ZNF583, C9orf152, MUC6, ARL1, TAS2R14, OSR1, CYRIA, VGLL1, KCNK15, RGPD5, CELSR2, SATB1, PLIN5, TMPRSS6, TMEM61, MYO15A, TOPBP1, EAF2, TAP2, CIMAP1B, RPS16, RRAGD, ASPH, ELOVL7, IFI44, IL1RN, PCDHA12, TNFAIP3, PPEF1, SHE, NAT8, CBX6, IFI27L2
Column: 41598_2017_8754_MOESM5_ESM.xls-D_ERBSs_proximal_DE_genes-Unnamed_1
Caption: specifically, EnhA (30.5%), EnhT (22.7%), and Enhancer-Weak (EnhW, 18.9%) (Fig. 3c and Supplementary Table **5a**)  Supplementary Table 5

Paper: PMC5561104
